Gene lists read by software from the paper's tables and supplementary files (Rummagene). Names were converted to human gene symbols, whatever the organism studied; row order is not kept.

Genes (28): APIP SCML2 ZSCAN23 RUVBL1 EFCAB13 LDAH LIME1 CRLF3 LEKR1 MAPK12 SPIN2B MMP7 COL22A1 IZUMO1 ADAMTS9 SLC68A1 KLHL5 MDM4 XKR9 CAPG ZNF704 MYO9B ITIH4 FAM3A C3orf38 RAB29 CHRNB1 SARM1
Column: 41588_2024_2068_MOESM3_ESM.xlsx-Table_S4-Unnamed_2

Genes (76): CDK18 TPST1 HLA-B SLC6A15 ZNF467 TCF4 ELAPOR1 BACH2 HNF1B KLK3 MRTFA FOXP1 ZNF565 CDKAL1 NBEA FTO BCL11A SPRED1 PSORS1C1 TMPRSS2 PRDM11 AR GPC3 KLK1 TRIM39 TENT5A LMTK2 TNS3 WDR11 GPC6 A2M KLK2 BCAS3 TFAP4 NCOR2 FAM91A1 FGFR2 COL23A1 KLK5 DNAJC1 BNC2 BET1L RPS10-NUDT3 C14orf39 ATG16L1 MMP20 SLC25A21 OPHN1 HLA-DQA1 RARB HABP4 TP63 MPHOSPH6 TEX11 VPS13B CCDC34 BHLHE40 KLK4 ADGRL2 PDE7B E2F7 DGKG SIK2 TLR4 VAMP8 RGS22 CFTR SALL1 JAZF1 MSMB FBXO42 SH3RF1 ATXN1 ABCC4 CBFA2T2 ZNF280D
Column: 41588_2024_2068_MOESM3_ESM.xlsx-Table_S4-Unnamed_4

Genes (31): IZUMO1 MMP7 LIME1 MAPK12 SPIN2B TMPRSS2 TXN ITIH4 KLHL5 PPP1CB GDI2 ZNF704 RUVBL1 C3orf38 GGCX RAB29 ADAMTS9 TBX1 MDM4 NUDT11 LEKR1 SCML2 NMT1 FN3KRP MYO9B CHRNB1 WASHC3 LDAH SARM1 COL22A1 MBNL1
Column: 41588_2024_2068_MOESM3_ESM.xlsx-Table_S7-Unnamed_2

Paper: PMC11821537
